Paper: PMC11609627
Gene lists read by software from the paper's tables and supplementary files (Rummagene). Names were converted to human gene symbols, whatever the organism studied; row order is not kept.

Column: can-24-1102_supplementary_tables_suppst.xlsx-Table_S1_Oligos-primers-Table_S1_primers_and_oligonucleotides
Genes (31): CAD, WARS1, MCTS1, PUS7, SLC1A4, CARS1, GOT1, ATF4, PSAT1, HMGCS1, PUS3, SLC7A11, GAPDH, ASS1, DDIT3, SLC3A2, PPAT, SHMT2, MYCN, B2M, SLC1A5, GPT2, ACTB, MTHFD2, SLC7A5, DHODH, PHGDH, ASNS, PUS1, CTH, PUS10

Column: can-24-1102_supplementary_tables_suppst.xlsx-Table_S7_Proteomics-Unnamed_2
Genes (139): SRSF9, PSMB7, RBM3, PGD, DNAJC7, MRPL10, PPP6R3, MRPL44, SF3B4, UCHL1, ECPAS, CTNNB1, EIF1, PSMA3, RTL1, ASNS, AP2A2, FKBP4, MT-ATP6, RRM1, PSMB6, PYGB, SLTM, SRSF10, TNPO3, G6PD, RANGAP1, PSMD2, MCM5, COASY, TTLL12, SF1, EDC4, HUWE1, CBS, GTPBP4, BOP1, CTNNA1, NDUFS8, DHX36, MCM2, GSTO1, ELAVL3, SRP72, NMT1, S100A6, ENAH, SRPRA, PLOD1, AP1B1, TIMM44, CBX1, PLS1, XPOT, MCTS1, PPP2R5D, AP2A1, FLAD1, DNAJA3, EIF2B1, DDX21, RIDA, JUP, ZNF326, JPT2, NARS1, NEFM, IER3IP1, AK1, PPIF, ADK, PCK2, SCG2, PPIL1, LSM12, AKR1A1, POR, EIF3E, IPO7, BTF3, BZW2, GRB2, SRP68, NEFL, WDR12, MRRF, TEX10, MRPL55, SUMO2, DCXR, RBM10, LETM1, G3BP1, HSPA4L, MIX23, RALA, PC, MRPL24, SURF4, MYBBP1A, FLOT1, ACSL1, FAM162A, IPO5, EIF4G2, FAHD1, NRCAM, CHMP4B, AQR, ADSL, PRPS1, MAP1B, SON, LSM6, RBM28, CATSPERT, DIAPH1, GAP43, PTRH2, DHX30, GPS1, ARHGDIA, PELP1, ENOPH1, NDUFA5, MTREX, UBE2T, DDX24, AP2B1, SRPK1, NDUFS3, DHTKD1, SF3B6, NDUFAF2, DPP3, CHLSN, MAIP1, YARS1, PRXL2A

Column: can-24-1102_supplementary_tables_suppst.xlsx-Table_S8_Polysome-Unnamed_3
Genes (880): PHF5A, MPHOSPH6, RCN2, POP7, PNMA1, PSAP, HMGN2, PRDX6, LSM4, BOLA3, COG6, NR2F1, KLHL23, H2AZ2, NR2F6, UFC1, TGDS, PDCD2L, DRG1, NDUFA11, PDAP1, SLC33A2, GPX4, SGPP1, PPP2R5C, LZIC, CMAS, SFXN4, SELENOI, USP12, PRPF19, MT-CO3, LSM7, KAT2B, RAB11A, ST13, NDUFC2, SNRPD2, RAB5A, LAMTOR1, NELFB, EN2, PLAGL2, RPL4, FAM177A1, GNPTAB, ERLIN2, ECHS1, PTTG1, ZFP91, CEBPZOS, ARL6IP1, KCTD12, COX8A, HEBP1, EIF3A, FTL, OXLD1, SAV1, TPRKB, SDHD, RTL8C, CCDC85B, SNRPE, NDUFB6, SLC35F5, HELLS, EIF4B, PDE6D, RNGTT, FKBP4, PITPNA, MPDU1, ATP5PO, SYF2, NCAPD2, MIS18A, HSBP1, MVB12A, PSMB2, MSI1, NDUFS8, TMEM41A, MRPS21, LMAN1, CENPB, ANAPC11, RUVBL1, MMAB, SLC71A1, KTI12, ATP5PF, NPDC1, VAMP2, MRFAP1, MFSD12, COX5A, RANBP9, EXOC4, RPL7, GPX1, PODXL2, CNPY3, C19orf53, NDUFA8, UFM1, SMARCA5, MIEF1, PRKCSH, COQ4, SIVA1, NDUFA9, SLC30A9, YWHAG, DHX33, NDUFA2, SF3B6, FIS1, TBCA, HNRNPA1, UQCC5, PLXNA1, ZNF346, RPS24, ABCB10, RPL11, TMEM14B, SFT2D1, METAP2, AGTRAP, NOP53, ARL8B, BLOC1S4, AP3S2, SCARF2, CYCS, HSPA14, AP1AR, SLC25A5, EEF2, SNAPIN, IER3IP1, PEBP1, BORCS7, MT-CYB, NDUFAF4, C11orf58, B3GALT6, LMO4, ZNF414, PGP, SPIN1, CTDSP2, OXSR1, SDHAF3, NOP58, ZNHIT1, HMGN5, MT-ND4, RRAGC, MARVELD1, RPSA, OTUB1, CMTM7, NOB1, POLR2L, GALNT1, ZNF358, ACTR2, PGBD5, TSC22D3, N4BP1, H1-0, PGLS, RPL18, RNF167, ERF, EEF1D, SFT2D2, RPL38, EID2, RPL19, EIF5AL1, EEF1E1, PSAT1, EIF3J, RPUSD3, NDUFA7, TMA7, COPS4, TOMM20, SNRPF, ROMO1, ARIH2, RNF8, CENPM, PM20D2, CTDNEP1, CDK2AP2, DTYMK, CDC123, CCT2, ARF4, SNRPA, SRSF4, SNRPG, PRDX4, TIMP3, RPLP0, GDE1, EIF1AX, SUDS3, RPL39, WDR77, DGCR6L, EID1, UTP11, PCBP1, TPM3, NDUFB11, RPS5, TCEAL8, ARPC5L, RAC3, DARS1, CFL1, RACK1, EEF1B2, GLO1, DESI2, TAGLN2, SLC31A1, AHCY, PKM, AP2S1, DENR, ATP5PB, CA2, NSMCE3, ZDHHC9, C9orf40, APH1A, CHP1, SYS1, AGGF1, SLC25A4, MT-ND1, SNRPB, MT-CO1, RNPS1, NUDT1, SUMO2, RPS18, YWHAE, VPS51, PAWR, MSMO1, RPL24, TMEM54, MAPKAPK2, GLRX3, LMAN2L, ATP6V1G1, LAGE3, PSMB4, YJU2, STRAP, TDG, MAPRE1, FTH1, GTPBP4, HINT3, NDUFAF3, ASF1A, ARRDC4, DSCC1, B3GAT3, CFAP97, SCAF1, FRAT2, ATP5MG, BANF1, CHMP4B, RPL31, HMGA2, SMS, RPL35, PDLIM1, ARF5, UBA52, NAT10, RPS19, SRM, ENSA, ECI1, PSMC5, ENO1, ALG14, BTBD1, RPN1, RPS3, SPINDOC, RAN, ASF1B, RMND5A, TSLIG2, TCEAL9, CENPU, LOC102724023, RAB1B, MDC1, RPL23A, MIF, EEF1A1, GTF2E1, NDUFB10, NSL1, HIPK2, MIS18BP1, SRP14, DHFR, ARF1, BAG1, DR1, ARPC5, TMEM141, FKBPL, GLTP, RPL41, COMMD2, ATP5F1E, RPL6, FCF1, TRMT112, DGAT1, OLA1, CMSS1, CD320, CD81, IPO7, ZNF354A, UCP2, MRPL16, MRPL54, ATP5ME, NDC1, CLEC11A, RPS21, CAB39, TMED7, GTF2E2, PSMB7, PRKAR2A, MT-ATP6, NDUFS2, MSN, PHLDA3, MED28, NUDC, SLC30A5, NDUFAF8, EIF3D, PSMA1, AKIRIN1, LRRC40, TXN, TKFC, ENY2, YY1, SMIM30, RPS8, FEN1, SPC24, BUD23, RPL27, CWC15, EPN1, PPIA, LAPTM4A, SLC38A1, CDC42EP1, ARPC3, TAF13, TALDO1, CFAP68, TUBA1C, OAZ2, ATP5MC3, FAM50A, NME4, GADD45GIP1, TMED9, RSL1D1, ABRAXAS2, RPL13, MRPL12, TCP1, RPS7, RPL22L1, GAPDH, SNX2, NSA2, PRMT1, FPGT, RPL23, PDE12, TEX261, APEX2, HPF1, CDCA4, COMTD1, UQCRFS1, FZD9, H3-3B, NACA, GDI2, HMGB3, SELENOF, PPP1R9B, STT3B, RPS9, RPS25, RPL10, SMDT1, CLPP, TLNRD1, FUCA2, CALM3, NECTIN2, ZNF703, CHCHD2, TIPRL, GAMT, ABRACL, COA3, SAC3D1, PBX2, RPS3A, TUBB4B, RANBP1, RPL30, RPL8, CLN6, PSMA4, PPP1R14A, CDC5L, TMEM115, ATP5MC2, BOLA2-SMG1P6, CRTAP, CCNQ, DNAJB6, TET1, CDC37, GDI1, IGF2BP1, PNN, RPL37, RPL3, NPM3, MRPS24, NAA50, RRP7A, RPL35A, HOXC13, DDX21, PGRMC1, MLLT6, ZNF830, EMC7, EMG1, BLMH, H2AC25, DIPK1B, MAPK1, EI24, RPL36, GSTP1, VTI1A, PDRG1, PSMA5, GPX3, PRTFDC1, MUL1, PFN1, ZNF408, SUCLG1, SURF6, AMFR, ENDOG, JUND, YEATS4, DLX2, FAM32A, BUB3, RPL13A, HES4, POLR2D, LSM5, SH3BGRL3, RFWD3, PDCD2, SFXN1, SOS1, PIGH, PRDX3, LIX1L, SLC35B4, GID8, UBR7, MLF2, KDELR1, GTSE1, ERH, MAML1, ABT1, NUP50, FKBP1A, CNBP, MED4, XTBD1, UQCRC1, EIF2B1, RPS10, APRT, MED14, SLC25A23, IMPDH2, KLF16, GABARAPL2, PERP, CCDC34, ALDOA, GORASP2, TUFM, EIF4EBP2, BMI1, PCBD1, RPIA, DELE1, CLPTM1, RPA2, RPS27, NAP1L1, GOLT1B, CDC23, SMNDC1, RPL22, WDR82, PRDX2, BOP1, APPL1, PSMB6, RPL18A, CHCHD10, NHP2, PITX1, RAB10, YBX1, RPL29, CHAC1, RCC2, CCNG1, GADD45A, CSE1L, UBE2Q1, SSR3, MCTS1, TPT1, HNRNPUL1, RPS11, SLC38A2, ATP6V1F, NUP133, HOXA10, ALDH9A1, GPATCH4, PANK3, EIF1B, AP5B1, GAL, EXOSC6, NOP14, RPS2, RPS6, ACTB, MRTO4, GALNT11, TUBE1, POLR2C, RPL10A, GINS2, FASN, MRPL51, SNX5, ARPIN, RPS16, FBRSL1, SELENOM, ANKFY1, CPNE3, RPL17, LRRC47, MORC4, CDC27, TTC32, COMMD8, PGAM1, ITPKA, FRG1, CHSY1, PAGR1, RCC1L, EIF4G2, MYL6, FRA10AC1, WASF2, GTF2F1, TMEM14C, EIF1, MED21, TXNDC12, PPP2R5A, CCNI, TIMM13, OAZ1, PTMA, PRMT6, DPYSL4, LATS1, TMEM18, NPM1, RPL21, GNPNAT1, TRIB3, CDC26, SESN2, WARS1, FBXO28, SLC39A3, DCUN1D5, PA2G4, VPS33A, ABCE1, MDH2, NUDCD2, RPL14, GLRX5, TSPAN3, NUCKS1, BZW1, PRDX5, IFT57, ELOB, UQCRH, DYNC2I2, RFLNB, TFDP1, MAU2, PFDN4, TMEM70, CCT3, CNPPD1, ZNF783, CIRSR, CEBPB, MDK, INPP5A, FUNDC2, TOMM22, SKA2, FAM174C, RPL15, RPS14, NAA38, SOD1, ADORA2B, XRN2, CST3, SRSF3, MZT1, COX7C, CEBPZ, KCTD5, HSPA1B, FIBP, BCL7C, COX17, ATP6V0C, EDEM1, DHX9, TAF2, RPSA2, FAM234A, MRPL17, OAF, TERF2, HNRNPAB, PMVK, GSPT1, S100A10, MRPS26, USP24, MCM2, IFT54, COPS9, CZIB, YARS1, IPO9, MESP1, GUK1, ARL2BP, HNRNPH2, ATP5F1B, SLC7A11, NGRN, ARHGDIA, MRPL18, GCSH, RPS4X, TPGS2, WBP11, TOMM7, MT-ND2, HOOK1, ZNF282, ATP5MF, CFAP20, DHX40, MRPL20, PFDN1, GMEB1, MRPL52, RPL34, MBOAT2, NME2, SNRPD3, LRRC59, ISCA1, BTF3, IRF2BP1, TUG1, VAT1, CHPF, RBM8A, RPL26, DMAC1, BAZ1B, RPS23, NRSN2, RPLP1, MRPL50, RPLP2, VDAC3, MTDH, POLR1D, ERG28, EIF2S2, H3-3A, NIFK, COPS6, CREG1, PDCD5, ALYREF, RPL12, SEPHS2, VMA21, SETD7, MRPL3, CNOT7, TOB1, ACTG1, SUMO1, BRK1, RAB31, HIGD1A, SLC71A2, PSMD10, TMEM183A, PSMD3, ARL14EP, PLGRKT, SSR4, EXOSC4, ANXA5, HSPE1, NOC4L, MTPN, SCD, ELAVL1, NAGLU, MSRB1, MRPS34, MRPL19, HILPDA, KDELR3, TKT, LSG1, MYH9, GMNN, MAD2L1, CENPS, RAMAC, MYDGF, MARCKSL1, PLPBP, TPX2, GNA11, MGST2, MT-ND5, EPRS1, COX6A1, FAM204A, ADPRS, ZNF318, C11orf96, SEC11C, ANP32B, TMED1, ZCCHC3, ATP5MJ, TMED10, HACD2, PPIL4, LMNB2, SNRNP27, STMP1, TMEM203, OGFOD1, RPS17, RPL5, PPP1R14B, CHMP6, RPL32, TIMM10B, TSPYL1, PSMA7, MAP1B, FBL, RABGGTB, RPS12, ZNF777, FMC1, TMED2, SF3B5, EEF1G, RPL27A, NUP43, PPA1, PAPOLA, TOE1, SLC25A39, GTF3C6, SYAP1, SPTSSA, EIF2S3, RPS20, GOT2, H2AZ1, TMEM209, NDUFB9, RPL36AL, HNRNPD, MT-CO2, SLIRP, C15orf40, GOLIM4, RPS13, ESD, CFDP1, KIAA1143, ZC3H15, TUBA1B, ABCF2, PKIA, C6orf120, RPL37A, ERGIC3, TERF2IP, POLR2F
